Paper: PMC7331614
Gene lists read by software from the paper's tables and supplementary files (Rummagene). Names were converted to human gene symbols, whatever the organism studied; row order is not kept.

Column: 41525_2020_132_MOESM2_ESM.xlsx-top300_March18_permutation_enti-genes
Caption: the top 20th percentile for 79% of patients (33/42) (Fig. 3b). Out of all **1**  Supplementary Data 1
Genes (36): ACADM ACADVL ARG1 ASL ASS1 BCKDHA BCKDHB DBT ETFA ETFB ETFDH GAMT GCDH HLCS HMGCL IVD LMBRD1 MCCC1 MCCC2 MCEE MMAA MMAB MMACHC MMADHC MMUT MTHFR MTR MTRR OTC PAH PCCA PCCB SLC25A13 SLC7A7 TMLHE TYMP

Column: 41525_2020_Article_132.nxml--Gene_names
Caption: list of WES-derived candidate genes using untargeted metabolomic data with unconfirmed metabolite identities (Fig. **2**)  Comparison of raw ranking between metPropagate, Exomiser’s phenotype score, the weighted metPropagate + Exomiser score and ME scoreCPT1ANANSSCN2ADYRK1ACACNA1DCNKSR2HALIDSCHRNA1DHFRATP8A2MYO5BKCNQ2
Genes (13): ACADM ACADVL ARG1 ASL GCDH HLCS HMGCL IVD OTC PAH SLC7A7 TMLHE TYMP

Column: 41525_2020_Article_132.nxml--Gene
Genes (13): ATP8A2 CACNA1D CHRNA1 CNKSR2 CPT1A DHFR DYRK1A HAL IDS KCNQ2 MYO5B NANS SCN2A
